Source: Rummagene, which extracts columns of genes from supplementary tables. Genes are given as human symbols even where the study used another organism, and not in the table's order.

Genes (85): ABCB5, ABCG2, ACTB, ALCAM, ALDH1A1, ATM, ATXN1, AXL, B2M, BMI1, BMP7, CD24, CD34, CD38, CD44, CHEK1, CXCL8, DACH1, DDR1, DKK1, DLL1, DLL4, DNMT1, EGF, ENG, EPCAM, ERBB2, ETFA, FGFR2, FLOT2, FOXA2, FOXP1, FZD7, GAPDH, GATA3, GSK3B, HDAC1, ID1, IKBKB, ITGA2, ITGA4, ITGA6, ITGB1, JAG1, JAK2, KIT, KITLG, KLF17, KLF4, LATS1, LIN28A, LIN28B, MAML1, MERTK, MS4A1, MUC1, MYC, MYCN, NANOG, NFKB1, NOS2, NOTCH1, NOTCH2, PECAM1, PLAT, PLAUR, PROM1, PTCH1, PTPRC, SAV1, SIRT1, SMO, SNAI1, SOX2, STAT3, TGFBR1, THY1, TWIST1, TWIST2, WEE1, WNT1, WWC1, YAP1, ZEB1, ZEB2
Column: oncotarget-09-26679-s002.docx-0-Unnamed_0
Caption: those differential responses. The average raw data obtained with the array is shown in **Supplementary Table 1**

Genes (87): ACKR3, ACTB, AICDA, B2M, BCL2, BCL2L1, CCL18, CCL2, CCL20, CCL21, CCL22, CCL28, CCL4, CCL5, CCR1, CCR10, CCR2, CCR4, CCR7, CCR9, CD274, CSF1, CSF2, CSF3, CTLA4, CXCL1, CXCL10, CXCL11, CXCL12, CXCL2, CXCL5, CXCL8, CXCL9, CXCR1, CXCR2, CXCR3, CXCR4, CXCR5, EGF, EGFR, FASLG, FOXP3, GAPDH, GBP1, GZMA, GZMB, HIF1A, HLA-A, HLA-B, HLA-C, IDO1, IFNG, IGF1, IL10, IL12A, IL12B, IL13, IL15, IL17A, IL1A, IL1B, IL2, IL23A, IL4, IL6, IRF1, KITLG, MICA, MICB, MIF, MYC, MYD88, NFKB1, NOS2, PDCD1, PTGS2, SPP1, STAT1, STAT3, TGFB1, TLR2, TLR3, TLR4, TNF, TNFSF10, TP53, VEGFA
Column: oncotarget-09-26679-s003.docx-0-
Caption: genes (Figure 9A). The average raw data obtained with the array is shown in **Supplementary Table 4**

Paper: PMC6003573
